Paper: PMC11253687
Source: Rummagene, which extracts columns of genes from supplementary tables. Genes are given as human symbols even where the study used another organism, and not in the table's order.

Column: mmc1.xlsx-Table_S1-Unnamed_1
Genes (6): COL6A2, COL6A3, GAPDH, LAMC2, WNT7A, WNT9B

Column: mmc1.xlsx-Table_S4-Unnamed_1
Genes (1798): AADAC, ABCB1, ABCC4, ABCE1, ABHD3, ABHD6, ABI3BP, ABLIM2, ABTB3, ACAD8, ACAD9, ACADL, ACADM, ACAN, ACE, ACER1, ACER3, ACKR3, ACKR5, ACO2, ACOT7, ACSBG2, ACSL1, ACSS2, ACTA2, ACTG2, ACYP2, ADA, ADAM11, ADAM12, ADAM19, ADAMTS1, ADAMTS13, ADAMTS15, ADAMTS17, ADAMTS2, ADAMTS9, ADAMTSL1, ADAMTSL2, ADAMTSL5, ADARB1, ADCY6, ADCY7, ADCYAP1, ADGRA2, ADGRF4, ADGRG1, ADGRG6, ADHFE1, ADIPOQ, ADORA2B, ADPRH, ADRA2B, ADSS1, AEBP1, AFAP1L1, AFAP1L2, AGPAT2, AGPAT5, AGR2, AGRN, AGTR1, AGTR2, AGTRAP, AGXT, AK1, AKAP19, AKR1B10, ALDH1A3, ALDH2, ALDH6A1, ALS2CL, ALX1, AMER1, AMH, AMY1A, AMZ1, ANGPT4, ANGPTL2, ANKK1, ANKRD16, ANKRD6, ANO1, ANP32E, ANPEP, ANTXR2, ANXA11, ANXA2, ANXA5, ANXA6, ANXA7, AOAH, AOC3, AP1S3, APBA1, APC2, APCDD1L, APLN, APLNR, APOA1, APOLD1, APPL2, AQP1, AQP3, AR, ARAP3, AREG, AREL1, ARHGAP24, ARHGAP26, ARHGAP29, ARHGAP39, ARHGAP6, ARHGEF2, ARHGEF3, ARHGEF33, ARL4A, ARMC2, ARRDC1, ARSB, ARSI, AS3MT, ASAH1, ASAP3, ASB10, ASIP, ASPH, ASPHD1, ASPNAT, ASPSCR1, ASTN2, ASXL2, ATF6, ATG4B, ATL1, ATP10A, ATP11A, ATP13A2, ATP13A4, ATP1B4, ATP2A3, ATP5F1B, ATP5F1D, ATP7B, ATP8B4, AUH, AXIN2, AXL, B3GALNT2, B3GNT2, BAALC, BACH2, BAG2, BAIAP2, BAMBI, BARX2, BASP1, BATF, BBS5, BCAS1, BCKDHB, BCKDK, BCL6, BEAN1, BGN, BHLHE40, BICD1, BIK, BIN1, BIRC2, BMP2, BMP4, BMP7, BMPR2, BNIP3, BOC, BPNT2, BRAP, BRF2, BRINP1, BTBD19, BTG2, C12orf57, C12orf75, C1QA, C1QB, C1QTNF1, C1QTNF5, C1QTNF6, C1S, C22orf39, C3, C6orf132, CA10, CA13, CA6, CACFD1, CACHD1, CACNA1C, CACNA2D1, CACNB3, CACUL1, CADM3, CALB2, CALD1, CALHM2, CAMK1, CAMK1D, CAMK1G, CAND2, CAPG, CAPN11, CAPN6, CARNS1, CAT, CAV1, CAV2, CAVIN1, CBFB, CBS, CBX2, CCDC141, CCDC160, CCDC3, CCDC80, CCDC85C, CCDC88C, CCL21, CCN2, CCN3, CCND3, CCNF, CCNG1, CCR7, CCSER1, CCT2, CCT5, CD200, CD24, CD248, CD34, CD36, CD4, CD44, CD63, CD74, CD82, CD99, CDC42EP4, CDH1, CDH13, CDH17, CDH19, CDH20, CDH3, CDH5, CDHR1, CDIN1, CDIP1, CDK17, CDKN1C, CDKN2C, CDON, CELSR1, CELSR2, CENPP, CEP170B, CEP97, CERCAM, CERS2, CERS6, CFAP44, CFAP70, CFD, CHAC1, CHAD, CHCHD10, CHCHD2, CHD4, CHD7, CHFR, CHGB, CHN2, CHPF, CHPF2, CHPT1, CHRDL1, CHRM4, CHST11, CHST9, CIAO3, CILP2, CIMAP2, CISD3, CITED4, CKAP4, CKLF, CLASP1, CLBA1, CLCA2, CLDN12, CLDN5, CLDN8, CLEC14A, CLEC3B, CLIC2, CLIC6, CLMN, CLOCK, CLU, CMTM4, CNDP2, CNP, CNTN4, CNTNAP1, COL14A1, COL16A1, COL17A1, COL18A1, COL1A1, COL1A2, COL21A1, COL22A1, COL26A1, COL28A1, COL3A1, COL4A1, COL4A4, COL4A5, COL4A6, COL5A1, COL6A1, COL6A2, COL6A3, COL8A1, COL8A2, COLEC11, COMP, COQ8A, COQ9, CORO6, CORO7, COTL1, COX5B, COX6A1, CPA6, CPAMD8, CPE, CPEB1, CPM, CPNE5, CPXM1, CPZ, CRABP2, CRB2, CREB3L1, CRIP1, CRNN, CRYBB1, CSMD2, CSNK1E, CSNK2A2, CSPG4, CSRNP3, CSRP1, CSRP3, CSTF2, CTH, CTNNA3, CTNNB1, CTSK, CTSV, CTSZ, CTXN2, CUBN, CUTA, CUX1, CXCL12, CXCL14, CXCR4, CYB561, CYBRD1, CYCS, CYFIP1, CYGB, CYP1A1, CYP1A2, CYP1B1, CYP26B1, CYP2D6, CYTL1, DAAM2, DACT2, DAG1, DCAF6, DCBLD1, DCN, DDI2, DDIT4, DDR2, DDRGK1, DDTL, DDX17, DDX18, DECR1, DEF8, DENND10, DENND2D, DEPTOR, DES, DGKB, DGKK, DHCR24, DHDDS, DHH, DHRS7C, DHX35, DIP2B, DIPK1C, DISP2, DKK3, DLG2, DLG5, DLGAP3, DLL4, DLX3, DLX5, DMD, DNAH17, DNAH9, DNAJB1, DNAJB5, DNAJC1, DNMBP, DNMT3A, DNMT3B, DNPEP, DOC2B, DOCK2, DOCK3, DOCK5, DOCK8, DOK5, DOLPP1, DPT, DPYSL4, DRAM2, DRAXIN, DRC2, DROSHA, DSEL, DST, DTX1, DTX4, DTYMK, DUOX2, DUSP10, DUSP15, DUSP26, DUSP28, DUSP4, DVL1, DVL3, DYNC1I1, DYNLT1, DYSF, E2F2, EAF2, EBF1, EBF4, ECM2, ECRG4, ECSCR, EDARADD, EDIL3, EDN3, EEF2K, EFEMP1, EFHD2, EFNA2, EFNB1, EFNB2, EGF, EGFL6, EGFL7, EGFLAM, EGLN3, EGR1, EGR2, EHD2, EHF, EIF2B3, EIF2B5, EIF2S1, EIF4EBP1, ELAPOR1, ELAPOR2, ELK4, ELMO1, ELN, ELOVL1, ELOVL4, ELOVL6, EMID1, EMILIN2, EML1, EMX2, ENG, ENPP1, ENPP2, ENTPD2, EPB41L4B, EPB41L5, EPCAM, EPHA1, EPHA4, EPHB1, EPHB2, EPHB6, EPN2, EPS8L2, ERG, ERMP1, ERN2, ESR1, ESRP1, ESRP2, ESYT3, ETS2, EVA1B, EVX1, EXT1, EZR, F2RL3, FA2H, FABP3, FABP4, FABP9, FAM110C, FAM163B, FAM169A, FAM171A1, FAM171B, FAM174B, FAM241A, FAM3C, FAM3D, FAM81A, FAM89A, FANCA, FANCG, FARP2, FASN, FAT2, FAXC, FBLN2, FBLN5, FBN1, FBN2, FBP1, FBP2, FBXL2, FBXL22, FBXO32, FERMT2, FES, FGD4, FGF10, FGF13, FGF16, FGF2, FGF9, FGFR1, FGFR3, FGL2, FGR, FH, FHL3, FHOD1, FHOD3, FIBCD1, FILIP1, FILIP1L, FITM2, FKBP10, FKBP11, FKBP4, FKBP5, FKBP7, FKBP9, FLI1, FLNB, FLOT2, FLT1, FLT4, FMNL2, FMO3, FMOD, FNDC1, FNDC3B, FOS, FOXG1, FOXN1, FOXO6, FOXP1, FREM2, FRMD1, FRMD4B, FRMD6, FRS2, FRZB, FSBP, FSCN1, FSD1, FST, FSTL1, FSTL3, FTH1, FUBP1, FXYD6, FYCO1, FZD10, FZD2, FZD4, GABRA1, GABRA3, GAL3ST1, GALNT15, GALNT17, GALNT3, GALNT6, GAMT, GAN, GAREM1, GAS1, GAS2L3, GAS6, GASK1A, GATA2, GATA3, GATAD2A, GBA2, GCH1, GCM1, GCN1, GCNT4, GDF9, GDPD2, GEM, GFOD1, GFOD2, GFRA1, GFRA2, GGA1, GGCT, GHRH, GID4, GIPC2, GIPC3, GJA1, GJA4, GJB2, GJB6, GJC3, GK5, GLCCI1, GLDC, GLE1, GLI1, GLIS2, GLT8D1, GLTP, GLUD2, GMNN, GMPPB, GMPR2, GNA12, GNAI2, GNG4, GNLY, GOLIM4, GOLM1, GOT1, GOT2, GPAT3, GPD1, GPNMB, GPR139, GPR143, GPR153, GPR156, GPR157, GPR37, GPR37L1, GPR87, GPT2, GPX3, GPX4, GRHL1, GRHL2, GRHL3, GRIN1, GRIP1, GRK6, GRM4, GRTP1, GSAP, GSE1, GSTT1, GTF2IRD1, HABP2, HACD1, HACD3, HAND2, HAPLN1, HAPLN3, HBZ, HDAC4, HDAC7, HEATR5B, HEBP2, HECW1, HELT, HEPACAM, HES6, HEXB, HEYL, HHEX, HHIP, HIC1, HIC2, HIF1A, HINT1, HIP1R, HK2, HLF, HLX, HM13, HMG20B, HMGA1, HMGCS2, HNMT, HOXA1, HOXB7, HOXC13, HOXD3, HOXD4, HPGD, HPGDS, HPS5, HSDL1, HSPA14, HSPA2, HSPB1, HSPB3, HSPB7, HSPB8, HSPB9, HSPG2, HTR7, HTRA1, HTRA3, HYAL3, ID2, ID3, IDH1, IDH2, IFI27L2, IFITM10, IFITM5, IGF1R, IGF2BP1, IGFBP4, IGFBP5, IGFBP7, IGSF10, IGSF9B, IL13RA1, IL17C, IL17RA, IL17RC, IL20RB, IL6R, ILK, IMPG2, INPP5B, INSIG1, INSM1, INTS10, IPCEF1, IPO13, IPO9, IRF2BP2, IRS2, IRS4, IRX3, IRX4, IRX5, IRX6, ISLR, ISM1, ISYNA1, ITGA1, ITGA11, ITGA5, ITGA7, ITGA8, ITGB1, ITGB4, ITGB7, ITGBL1, ITIH2, ITIH5, ITM2C, ITPKA, ITPRID2, JAG1, JAG2, JAK1, JAK3, JAKMIP1, JAM3, JDP2, JPH1, JUN, KANK3, KAT7, KAZALD1, KBTBD11, KBTBD13, KCNA1, KCNC4, KCNE4, KCNG1, KCNH2, KCNIP1, KCNIP2, KCNJ15, KCNJ2, KCNJ8, KCNK7, KCNMB1, KCNN1, KCTD15, KDELR3, KDF1, KDM1A, KDM2A, KDM2B, KDM3A, KDM5B, KDR, KERA, KIAA0513, KIAA0930, KIAA1755, KIF13B, KIF21A, KIF21B, KIF26A, KIF3A, KIRREL1, KIRREL3, KIT, KITLG, KLF10, KLF13, KLF9, KLHDC3, KLHDC8B, KNSTRN, KPNA7, KRT12, KRT13, KRT18, KRT24, KRT5, KRT7, L3HYPDH, LACC1, LAMA1, LAMA3, LAMA4, LAMB1, LAMB2, LAMB3, LAMB4, LAMC1, LAMC2, LAMC3, LANCL1, LARGE2, LARP1, LARP1B, LBH, LBR, LCT, LDHA, LDHD, LDLRAP1, LEF1, LEFTY1, LEPR, LFNG, LGALSL, LGI2, LGMN, LGR4, LHX6, LIFR, LIMK2, LINGO1, LIPG, LIX1, LIX1L, LLGL2, LMAN1L, LMBR1L, LMCD1, LMF2, LMNB1, LMO2, LMOD1, LMTK1, LMX1B, LONRF2, LOX, LOXL1, LOXL3, LPCAT3, LPL, LRBA, LRFN5, LRP1, LRP4, LRP5, LRRC15, LRRC17, LRRC2, LRRC20, LRRC61, LRRC71, LRRC75A, LRRFIP1, LRTM2, LSMEM1, LTBP2, LUM, LURAP1, LURAP1L, LVRN, LY6E, LY75, LY86, LYPD6, LYPD6B, LYSMD4, MAB21L4, MACC1, MAEA, MAGI3, MAJIN, MALL, MAMLD1, MAOA, MAP2, MAP3K20, MAP3K21, MAP3K9, MAP7D2, MAPKAPK2, MAPKBP1, MAPRE1, MARCKSL1, MARVELD1, MASP1, MATN2, MATN4, MBD3, MBNL1, MBNL2, MBP, MBTD1, MC1R, MCAM, MCHR2, MCRIP2, MCU, MDFI, MDH1, MDK, MDM2, ME3, MECOM, MEIS2, MEOX1, MET, METAP1, METTL27, MFAP5, MFGE8, MFSD12, MGAT5, MGLL, MIB1, MICAL2, MID1, MID1IP1, MITF, MKX, MLANA, MLKL, MLPH, MMP17, MMP2, MN1, MOSPD2, MPEG1, MPP7, MPZ, MRC2, MRPL13, MRPL2, MS4A4A, MSI1, MSMO1, MSRB3, MSS51, MST1R, MSX1, MSX2, MT-ND1, MT-ND2, MT4, MTA3, MTCL1, MTHFD2, MTOR, MTUS1, MUSTN1, MXD3, MXRA5, MYB, MYBPHL, MYF6, MYH11, MYL4, MYL9, MYLK, MYO10, MYO15A, MYO1A, MYO5A, MYOCD, MYOF, MYORG, MYPN, NAA10, NALF2, NANS, NAPEPLD, NAXE, NBEAL2, NBL1, NCK1, NCKAP5, NDRG4, NDUFAB1, NDUFAF3, NECTIN1, NEGR1, NELFB, NEU2, NEUROG3, NEXN, NFATC1, NFIC, NFIL3, NFIX, NFKBIE, NFKBIZ, NGB, NGFR, NHERF2, NHLRC3, NHP2, NHSL2, NIBAN1, NID2, NIPAL3, NKX2-3, NMRAL1, NMRK1, NMRK2, NOL6, NOP2, NOS3, NOTCH1, NOTCH2, NOTUM, NOX3, NPAS2, NPC1, NPM3, NPNT, NPR2, NPTX1, NPW, NPY, NR2F1, NR2F2, NR4A1, NR4A2, NRAP, NRBP2, NRG2, NRG3, NRN1, NRTN, NSF, NT5C1A, NT5C2, NT5DC2, NT5M, NTM, NTN3, NTN4, NTNG2, NTRK1, NTRK3, NTS, NUAK2, NUBP2, NUDT6, NUGGC, NUP107, NUP93, NXN, OAF, OAT, OAZ1, OGN, OIT3, OLAH, OLFML2A, OLFML2B, OLFML3, OPCML, OPRM1, OSBP2, OSMR, OSR1, OSR2, OTUD1, OTUD7A, OTULIN, OVOL2, P2RX1, P2RY1, P3H1, P3H2, P4HA2, P4HA3, PA2G4, PABPC4, PACSIN3, PAFAH2, PAG1, PAH, PAK1, PAK3, PAK6, PALM, PALM2AKAP2, PALS1, PAN3, PANK3, PANX1, PAQR7, PARD6G, PATJ, PAWR, PAX1, PCDH1, PCDH10, PCDH12, PCGF2, PCOLCE2, PCSK6, PDAP1, PDCD4, PDE4DIP, PDGFB, PDGFRA, PDGFRL, PDLIM3, PDLIM4, PDLIM5, PDXK, PDXP, PDZD11, PDZRN3, PEAR1, PECAM1, PELI2, PEX11A, PFKFB2, PFKL, PGAP6, PGBD5, PGF, PGM1, PGM5, PHGDH, PHLDA2, PHLDB1, PHTF2, PHYH, PHYHIPL, PI15, PID1, PIEZO2, PIGBOS1, PIGV, PIK3R5, PIK3R6, PIKFYVE, PIP4P2, PIWIL1, PKD1, PKD2, PKHD1, PKP1, PKP3, PKP4, PLA2G15, PLA2G3, PLA2G4A, PLAAT1, PLAC9, PLAGL2, PLBD2, PLCB1, PLCD3, PLCH2, PLEKHA1, PLEKHA2, PLEKHA3, PLEKHA6, PLIN4, PLK2, PLN, PLOD1, PLP1, PLP2, PLPP1, PLXDC1, PLXNB3, PMEL, PMM1, PMP22, PNOC, PNPLA2, POC1B, PODN, PODXL, POF1B, POFUT2, POLR1D, POMC, POMGNT2, POPDC1, PPDPF, PPEF1, PPIB, PPIC, PPM1H, PPP1R12B, PPP1R1A, PPP1R1B, PPP1R3G, PPP2R2B, PPP2R3A, PPP4R1, PPP4R2, PPRC1, PRAG1, PRCP, PRDM8, PRELID3A, PRELID3B, PRELP, PRICKLE2, PRKAB2, PRKAG3, PRKCH, PRKX, PROKR1, PRPF8, PRR33, PRRG1, PRRX1, PRRX2, PRSS23, PRXL2A, PSAT1, PSD, PSEN1, PTBP1, PTCH1, PTCH2, PTGDR, PTGER2, PTGS1, PTK2B, PTK6, PTN, PTPA, PTPN1, PTPN13, PTPRF, PTPRK, PTPRM, PTPRZ1, PXK, PXN, PXYLP1, QSER1, RAB11FIP3, RAB11FIP5, RAB25, RAB26, RAB27A, RAB32, RAB38, RAB3IP, RAB40B, RAB41, RAB9A, RAC2, RAD51, RADIL, RALGPS2, RAPGEF5, RARRES2, RASL12, RASSF10, RASSF9, RB1, RBFOX1, RBM12, RBM47, RBPMS2, RC3H1, RCAN1, RCAN2, RCC2, RCN1, RD3, RDH11, RDH5, RECK, RECQL, REEP5, REM1, RERG, RFFL, RFLNB, RFTN1, RGL1, RGMA, RGS11, RGS2, RGS4, RGS5, RGS9BP, RHOC, RHOF, RHOV, RHPN1, RHPN2, RIF1, RIMBP2, RIOK2, RIPK4, RMC1, RND2, RNF128, RNF145, RNF157, RNF170, RNF43, RNH1, ROBO3, ROCK2, RPF1, RPH3A, RRAD, RRBP1, RS1, RSKR, RTEL1, RUNX1, RUNX2, RUNX3, RUSC1, RYR3, S100A1, S1PR3, SACK1F, SACK1G, SACK1H, SALL1, SAMD11, SAMD4A, SAPCD2, SARDH, SATB1, SAV1, SCAMP1, SCARA5, SCARB2, SCARF1, SCARF2, SCD, SCG2, SCIN, SCLT1, SCN2A, SCUBE2, SDC1, SDC2, SDC4, SDCBP2, SDHD, SEC24D, SELENOM, SELENOW, SEMA3B, SEMA3D, SEMA3F, SEMA4D, SEMA6C, SEPTIN2, SEPTIN6, SEPTIN8, SERPINB11, SERPINB5, SERPINF1, SERPING1, SERPINH1, SEZ6L, SF3A3, SFT2D2, SFXN5, SGCB, SGCD, SGCE, SGCG, SGIP1, SGPL1, SGPP2, SGSM1, SH2B2, SH3BP1, SH3BP5, SH3GL3, SH3PXD2B, SHANK3, SHB, SHE, SHH, SHISA4, SIGIRR, SINHCAF, SLC16A1, SLC16A12, SLC16A2, SLC16A3, SLC16A5, SLC19A2, SLC1A4, SLC22A23, SLC22A3, SLC25A13, SLC25A4, SLC25A48, SLC26A5, SLC27A2, SLC30A1, SLC35C1, SLC35D3, SLC35E3, SLC37A1, SLC38A3, SLC38A4, SLC39A5, SLC44A3, SLC45A2, SLC45A3, SLC49A3, SLC5A8, SLC66A3, SLC67A1, SLC6A15, SLC6A17, SLC7A5, SLC7A6, SLC8A1, SLC8B1, SLCO2A1, SLCO2B1, SLCO4A1, SLCO4C1, SLCO5A1, SLIT3, SLN, SMAD6, SMAD9, SMAGP, SMARCE1, SMIM5, SMPX, SNED1, SNPH, SNTA1, SNTB1, SNX25, SNX5, SNX7, SOD3, SORBS1, SORBS3, SORD, SOS1, SOX14, SOX2, SOX21, SPARC, SPHK1, SPINK5, SPINT1, SPIRE1, SPON2, SPP1, SPSB1, SPTSSB, SRC, SRF, SRPK1, SSPN, SSTR4, ST14, ST3GAL1, ST3GAL2, ST3GAL4, ST6GAL1, ST6GALNAC4, ST7L, STAB1, STAC3, STAT3, STAT5A, STBD1, STEAP4, STK17A, STK25, STK26, STK32C, STK35, STK4, STOX2, STRA6, STRBP, STRIP1, STRIP2, STX11, SUCNR1, SULT1C3, SULT1E1, SUN2, SUPT3H, SUPT7L, SVEP1, SYNC, SYNE2, SYNGR1, SYNGR3, SYNM, SYNPO2, SYP, SYT7, SYT8, SYTL1, SYTL2, TAF15, TAF4B, TAF9, TAFA3, TAGLN, TAGLN2, TAGLN3, TANC1, TBC1D20, TBC1D9, TBR1, TBX1, TBX4, TCAP, TCF15, TCF24, TCF7, TDRP, TEDC1, TELO2, TENT5A, TESK1, TESK2, TET3, TFAP2B, TFAP2C, TFAP2E, TFCP2L1, TGFA, TGFB3, TGFBI, TGFBR2, TGFBR3, TGM2, THAP10, THAP4, THBS1, THBS2, THEM4, THSD1, THSD7B, THY1, TIAM1, TIE1, TIMD4, TIMP2, TIPIN, TJP2, TLCD3A, TLE1, TLL2, TLR5, TM6SF1, TM7SF3, TMED3, TMEM100, TMEM109, TMEM117, TMEM119, TMEM132E, TMEM150B, TMEM164, TMEM184A, TMEM184B, TMEM200C, TMEM255A, TMEM268, TMEM271, TMEM33, TMEM39A, TMEM45B, TMEM63A, TMEM64, TMEM79, TMEM9, TMEM98, TMLHE, TMOD4, TMSB4X, TMUB1, TNC, TNFRSF19, TNFRSF21, TNFRSF6B, TNFRSF9, TNFSF10, TNK2, TNMD, TNR, TNS1, TOM1, TP53I11, TP53INP1, TPM1, TPP1, TPP2, TPPP3, TPT1, TRAPPC12, TRDN, TRERF1, TRIB1, TRIM36, TRIM41, TRIM54, TRIM65, TRPM2, TRPM5, TRPV3, TSC22D4, TSHZ2, TSPAN1, TSPAN2, TSPAN32, TSPEAR, TSPO, TSTD1, TTC24, TTC32, TTLL7, TUBA4A, TUBB1, TUBB3, TUBB4B, TWIST2, TXN, TXNDC5, TXNRD1, TYR, TYRP1, TYSND1, UBE2G2, UBE2O, UBXN7, UEVLD, UGP2, UHMK1, ULK4, UNC119, UNC13B, UNC5B, UPK1B, UPP2, UQCRC1, URB2, USB1, USH2A, USP10, USP12, USP2, USP22, USP28, USP3, UST, UTP4, UVSSA, VANGL1, VANGL2, VASN, VEGFA, VENTX, VILL, VIP, VIT, VPS26B, VRTN, VSNL1, VSTM2L, VWA1, VWCE, VXN, WDR47, WFIKKN2, WNK4, WNT16, WNT2, WNT4, WNT5B, WNT6, WNT7A, WNT9B, WTIP, XPNPEP2, YEATS4, YIPF7, YOD1, YPEL2, ZBTB24, ZBTB32, ZBTB46, ZBTB47, ZBTB7C, ZCCHC7, ZDHHC7, ZFP36L1, ZIC3, ZMIZ2, ZNF385D, ZNF395, ZNF521, ZNF804A, ZNG1A, ZPLD1
